Paper: PMC6788014
Source: Rummagene, which extracts columns of genes from supplementary tables. Genes are given as human symbols even where the study used another organism, and not in the table's order.

Column: or-42-05-1878.nxml--Gene_FAM_stain
Caption: For gene expression analysis non-parametric Kruskal-Wallis test was used and P-values are presented in **Table III**  P-values of Mann-Whitney test for the comparisons between each 3D culture condition with 2D control for the gene expression analysisaGene nameOCT4CD105CD133CDH1HIF1HIF2METCDH2NESTINPAX2SOX2VEGF
Genes (7): CDH1 HIF1A PPIA PROM1 SOX2 VEGFA VHL

Column: or-42-05-1878.nxml--Gene_VIC_stain
Genes (5): CDH2 GUSB NANOG PAX2 POU5F1

Column: or-42-05-1878.nxml--Unnamed_0
Genes (9): CDH1 CDH2 HIF1A MET PAX2 POU5F1 PROM1 SOX2 VEGFA
